Source: Rummagene, which extracts columns of genes from supplementary tables. Genes are given as human symbols even where the study used another organism, and not in the table's order.

Genes (40): CES2 ACTG1 TNFRSF12A RAB11FIP1 PRSS3 S100A6 PKP3 MDK LMNA DSP MACROH2A1 TMPRSS4 H2AC17 CYC1 AMN CLDN7 CSKMT HNRNPA2B1 HNRNPU SFN CLDN4 GPI BAIAP2L2 MYH14 LRRFIP1 TPI1 USH1C H2AC11 COXFA4L3 MUC13 JUP AGPAT2 PKM ETS2 ACTN4 KRT8 MISP SON LGALS4 TRAF4
Column: JEV2-14-e70200-s001.docx-0-Names

Paper: PMC12626167
